Source: Rummagene, which extracts columns of genes from supplementary tables. Genes are given as human symbols even where the study used another organism, and not in the table's order.

Genes (20): ACTN2 CCR7 CD3D CD40LG CD5 CTNNA3 DUSP26 GIMAP5 GIMAP8 HAPLN2 HLA-B LCK LEF1 LINGO1 LONRF2 OASL RIMS4 TRAT1 VWF ZAP70
Column: Table_4.xlsx-Sheet1-name
Caption: to low according to the degree of nodes; the top 20 are displayed in **Supplementary Table 4**  Click here for additional data file

Genes (17): CD3D ERG ETS1 ETS2 GATA6 HIF1A ICAM2 KLF2 NFIC NFIL3 NFKB1 POU2F1 RELA TRAT1 TRERF1 VWF YY1
Column: Table_6.xlsx-combine-network-EPAS1
Caption: network, TF-mRNA regulatory network, lncRNA/circRNAs-mRNA co-expression network, and the ceRNA regulatory network previously constructed. **Supplementary Table 6**  Click here for additional data file

Genes (7): CCR7 CD3D ICAM2 RAB37 TMEM244 TRAT1 VWF
Column: Table_6.xlsx-combine-network-CCR7

Paper: PMC9523108
